Paper: PMC4687708
Gene lists read by software from the paper's tables and supplementary files (Rummagene). Names were converted to human gene symbols, whatever the organism studied; row order is not kept.

Column: JCMM-19-2851-s007.docx-0-Gene_name
Caption: Table S1 Oligonucleotides used in this study for real‐time PCR  Click here for additional data file
Genes (15): CYP1A1 ADM PFKFB4 ALDOC CTSS GAPDH GBP1 FABP3 ATM CCN1 MT1X CA9 DKK1 MT2A ANGPTL4
